Paper: PMC9551193
Source: Rummagene, which extracts columns of genes from supplementary tables. Genes are given as human symbols even where the study used another organism, and not in the table's order.

Column: Table_3.xlsx-HALLMARK_FATTY_ACID_METABOLISM-SYMBOL
Caption: acid metabolism included genes related to fatty acid oxidation ( Supplementary Figure S5 and **Table S3**)  The core enrichment genes related to fatty acid metabolism, oxidative phosphorylation and mTOR signaling for GSEA  Click here for additional data file
Genes (69): ACAA2, ACADL, ACADM, ACADS, ACO2, ACOT8, ACOX1, ACSL1, ACSL4, ACSL5, ACSS1, ADSL, ALAD, ALDH3A2, APEX1, CA4, CBR1, CD36, CPOX, CPT2, DECR1, DLST, ECH1, ECHS1, ECI2, EHHADH, ELOVL5, ENO3, EPHX1, ERP29, ETFDH, FASN, FH, GABARAPL1, GCDH, GLUL, GPD1, GPD2, GRHPR, GSTZ1, HADH, HMGCS1, HSD17B10, HSD17B11, HSDL2, HSPH1, IDH3B, IDH3G, KMT5A, MDH1, MDH2, ME1, METAP1, MGLL, MIX23, NSDHL, ODC1, RDH11, RETSAT, SDHA, SDHC, SDHD, SLC22A5, SMS, SUCLA2, SUCLG1, SUCLG2, UROD, YWHAH

Column: Table_3.xlsx-HALLMARK_OXIDATIVE_PHOSPHORYLAT-SYMBOL
Genes (106): ABCB7, ACAA1, ACAA2, ACADM, ACAT1, ACO2, ATP1B1, ATP5F1A, ATP5F1B, ATP5F1C, ATP5F1D, ATP5MC1, ATP5MC2, ATP5PB, ATP5PD, ATP6V0E1, ATP6V1E1, ATP6V1F, BCKDHA, COX10, COX11, COX4I1, COX5A, COX6A1, COX6B1, COX6C, COX7B, COX8A, CS, CYB5A, CYB5R3, DECR1, DLST, ECH1, ECHS1, ECI1, ETFA, ETFDH, FH, GLUD1, GOT2, GPX4, HADHA, HSD17B10, HTRA2, IDH3B, IDH3G, IMMT, LRPPRC, MAOB, MDH1, MDH2, MFN2, MRPL11, MRPL15, MRPL34, MRPL35, MRPS11, MRPS12, MRPS15, MRPS22, MTRR, NDUFA2, NDUFA3, NDUFA8, NDUFB4, NDUFB8, NDUFC1, NDUFS3, NDUFS8, NDUFV1, NDUFV2, NNT, NQO2, OAT, OGDH, OPA1, OXA1L, PDHX, PHB2, PMPCA, PRDX3, RETSAT, RHOT1, SDHA, SDHC, SDHD, SLC25A11, SLC25A4, SLC25A5, SUCLA2, SUCLG1, TCIRG1, TIMM13, TIMM17A, TIMM50, TIMM9, TOMM70, UQCR10, UQCR11, UQCRC2, UQCRFS1, UQCRH, UQCRQ, VDAC1, VDAC2

Column: Table_3.xlsx-HALLMARK_MTORC1_SIGNALING-SYMBOL
Genes (63): ACSL3, ACTR2, AK4, ATP6V1D, CANX, CCNG1, COPS5, DDIT3, DHCR7, EDEM1, EEF1E1, ENO1, EPRS1, FKBP2, G6PD, GAPDH, GBE1, GLA, GPI, GSR, GTF2H1, HK2, HMGCR, HMGCS1, HPRT1, HSPA9, IMMT, ITGB2, LDHA, LGMN, M6PR, MTHFD2, NHERF1, NUFIP1, NUP205, P4HA1, PDK1, PGK1, PGM1, PNO1, PRDX1, PSMB5, PSMC2, PSMD12, PSMD13, PSMD14, PSME3, RAB1A, RDH11, SEC11A, SKAP2, SLC2A1, SLC37A4, SLC6A6, SLC7A11, SQSTM1, TES, TFRC, TPI1, TRIB3, TUBA4A, TXNRD1, USO1

Column: Table_5.xlsx-Sheet2-Protein
Caption: EM at 98°C for 45 min. Antibodies used in this study are listed in **Supplementary Table S5**  Antibodies used in this study  Click here for additional data file
Genes (7): ARG1, CD163, CD68, LGALS3, MRC1, MSR1, PLIN2
